Source: Rummagene, which extracts columns of genes from supplementary tables. Genes are given as human symbols even where the study used another organism, and not in the table's order.

Genes (8): BCL2 ERBB2 GAPDH MET NANOG PIK3CA PTGS2 TLR4
Column: curroncol-28-00302.nxml--Gene_Name
Caption: verified by gel electrophoresis. Sequences of the 11 selected primer pairs are summarized in **Table 1**  Gene expression analysis and respective primer sequencesGAPDHEpCAMNANOGBcl-2TLR4COX-2PIK3CAHER2VimentinKi-67c-Met

Paper: PMC8482075
